Paper: PMC3166911
Gene lists read by software from the paper's tables and supplementary files (Rummagene). Names were converted to human gene symbols, whatever the organism studied; row order is not kept.

Column: 1471-2350-12-111-S1.XLS-Ark1-Candidate_genes_of_Addison_s_disease
Caption: Twenty eight unrelated patients with isolated autoimmune AD (39% females, 6**1**)  Additional file 1Candidate genes of Addison's disease. List of selected candidate genes of Addison's disease, and CNVs in candidate genes detected by the Affymetrix 6.0 gene chip  Click here for file
Genes (27): IL23A, CD28, CTLA4, CIITA, RORC, PTPN22, CYP27B1, CCL3L1, STAR, REL, IL17RA, TBX21, NLRP1, RORA, GATA3, IL17A, IL21, HLA-DRB5, CLEC16A, ICOS, FCGR3B, IFIH1, FCGR2B, STAT4, VDR, CYP2R1, NFKB1

Column: 1471-2350-12-111.nxml--Genes
Caption: We also performed a GW scan for rare CNVs (Table **2**)  Gene regions of rare copy number (CN) variation in patients with Addison's disease detected by gene chipLRP1BTBC1D5H1FOO, RHO, PLXND1HSD17B4BMPERSCARA5RASSF9NFKBIA
Genes (7): RASSF9, SCARA5, NFKBIA, LRP1B, TBC1D5, HSD17B4, BMPER
